Paper: PMC10943077
Gene lists read by software from the paper's tables and supplementary files (Rummagene). Names were converted to human gene symbols, whatever the organism studied; row order is not kept.

Column: 41598_2024_56942_MOESM1_ESM.pdf-0-Unnamed_0
Genes (27): CCL27, CCL5, CCL7, CXCL10, CXCL9, HGF, IL10, IL13, IL15, IL17A, IL18, IL1RN, IL2, IL3, IL4, IL5, IL6, IL7, IL9, KITLG, LIF, MIF, MMP7, MMP8, TNF, TNFSF10, VEGFA
